Paper: PMC11403370
Gene lists read by software from the paper's tables and supplementary files (Rummagene). Names were converted to human gene symbols, whatever the organism studied; row order is not kept.

Column: Table_1.xls-TABLE_S1-Unnamed_3
Genes (30): AQP10, ARID5B, ATAD2B, CCDC18, CHCHD3, CHORDC1, FANCL, GALNT10, HOXB6, HSD17B12, KHDRBS2, LOC124902693, LRRC37A2, MAD1L1, MSRA, OR10A6, PKD1L3, PRKD1, RBFOX1, SAMHD1, SLC37A2, SLC6A13, SORCS3, TAFA1, TASOR, TRAIP, TRANK1, TTLL11, WHAMM, XXYLT1

Column: Table_1.xls-TABLE_S2-Unnamed_3
Genes (14): CRTC1, ERF, GATAD2B, GRID2, L3MBTL4, MAD1L1, PBX3, PDE4D, PIPOX, ST3GAL3, ST7L, TFAP2B, USP35, ZBTB38

Column: Table_1.xls-TABLE_S4-Unnamed_3
Genes (41): ADH1B, AGO2, ANKRD36, BCAR3, CAB39L, CPNE4, CRTAC1, DLGAP3, DPP6, ETFA, FAF1, HPR, IGSF9B, JAKMIP3, KLHL29, KMT5A, LPCAT4, MAD1L1, MYT1L, NAALADL2, NUP160, P4HTM, POU6F2, PPP2R2D, PTRH2, RAB11FIP4, RAB30, RBFOX1, RBM27, SAMHD1, SLC39A8, SOX5, SPRED2, STOX2, TAFA1, TCF4, TENM2, TET3, TLCD3B, TNXB, VWC2L
